Gene lists read by software from the paper's tables and supplementary files (Rummagene). Names were converted to human gene symbols, whatever the organism studied; row order is not kept.

Genes (30): ARID5B, ATG5, ATXN2, BANK1, CCDC116, CDHR5, FAM167A, FCGR2A, HLA-DQB1, IKZF2, IKZF3, IL38, IRF5, ITGAM, KAZN, KCNE4, MRPL3, NCF2, PHTF1, PPARGC1B, PPP6R1, RP1, SIAH2, SPRED2, STAT4, TBC1D22B, TNIP1, TYK2, WDFY4, WHR1
Column: BRB3-14-e3417-s001.docx-0-Gene

Paper: PMC10861356
